Paper: PMC7511277
Source: Rummagene, which extracts columns of genes from supplementary tables. Genes are given as human symbols even where the study used another organism, and not in the table's order.

Column: 262_2020_Article_2593.nxml--Gene
Caption: Together, these data suggest that TOX, and potentially TIM-3, CTLA-4, VISTA, TIGIT, KLRG1, TOX**2**  Summary for gene expression and comparative analyses in the tumor tissue and circulation of CRC patients with early and advanced stagesPD-1TIM-3VISTACTLA-4LAG-3TIGITTOXTOX2TOX3TOX4SIRT1Ki-67HeliosPRDM1KLRG1CD160CD244
Genes (12): CD160, CD244, CTLA4, KLRG1, PRDM1, SIRT1, TIGIT, TOX, TOX2, TOX3, TOX4, VSIR
